Paper: PMC6789144
Source: Rummagene, which extracts columns of genes from supplementary tables. Genes are given as human symbols even where the study used another organism, and not in the table's order.

Column: 41467_2019_12525_MOESM4_ESM.xlsx-exp-symbol
Caption: were defined as Quiescent and did not bear the combination of both IDHmut and 14q3**2**  Supplementary Data 2
Genes (282): ABCA10, ABCA6, ACAN, ADAMTS10, ADARB1, ADIRF, AFF3, AGPAT5, ANKAR, ANKH, ANLN, ARHGAP11A, ARHGAP11B, ARRDC4, ASPM, ATAD5, AURKA, AURKB, BDH2, BICC1, BICRAL, BLM, BRIP1, BUB1, CACYBP, CAPN3, CARF, CARM1, CCDC150, CCDC170, CCDC80, CCN2, CCNA2, CCNB1, CCNB2, CCNE2, CDC25A, CDC42BPA, CDC6, CDCA2, CDCA3, CDCA7, CDCA8, CDK1, CDKN3, CENPE, CENPF, CENPI, CENPM, CENPN, CENPU, CEP250, CFH, CHAD, CHAF1A, CHEK1, CIP2A, CIT, CKAP2L, CKS1B, CKS2, CLDN12, CLEC3A, CLIC6, CLU, COL10A1, COL8A1, COMP, COPZ2, CORO2B, CPQ, CRISPLD1, CST3, CYGB, CYP1B1, DBF4, DCN, DEPDC1, DEPDC1B, DIAPH3, DLGAP5, DLX5, DTL, E2F1, E2F7, ECM2, ECT2, ENPP1, ENPP2, ERP27, ESCO2, ESPL1, ESR1, EXO1, EYA2, EZH2, FAM228B, FANCA, FANCB, FANCD2, FANCI, FAT4, FAXDC2, FGFBP2, FKBP4, FMOD, FNDC1, FOXC1, FOXM1, FXYD1, GAB1, GALNT3, GGH, GGT5, GINM1, GINS1, GLB1L, GSN, GTF2IRD2, H2AC19, H2BC13, H3C13, HJURP, HK2, HSP90AA1, HSPA1A, HSPA1B, HSPD1, HSPH1, IBSP, IGF2BP1, IGF2BP3, IGIP, IL1R1, INTS13, ISM1, ITGA11, ITGBL1, JHY, KAZN, KDM3A, KIAA0825, KIF11, KIF14, KIF15, KIF18A, KIF18B, KIF23, KIF2C, KIF4B, KIFC1, KLHDC1, KLHL3, KNTC1, LDLRAD4, LEPR, LIFR, LIMCH1, LMBRD1, LMNB2, LTBP3, MAD2L1, MCM4, MCM8, MELK, METTL24, MGP, MKI67, MMP13, MMRN2, MND1, MRC2, MXRA8, MYBL2, MYO6, NAALADL2, NCAPG, NCAPG2, NCAPH, NDNF, NEIL1, NEIL3, NEK2, NEO1, NNMT, NOP58, NPC2, NUDCD1, NUF2, NUSAP1, OMD, ORC1, OXSR1, PAICS, PARPBP, PBK, PCLAF, PDGFD, PIK3IP1, PLA2R1, PLCB1, PLK4, PLPP1, PLXDC2, PMAIP1, PODNL1, POLQ, POLR1E, PPAT, PPIC, PRC1, PRELP, PROS1, PTPRM, PUS7, RAD18, RAD51, RAD51AP1, RAD54L, RANBP3L, RARB, RASGRF2, RBMS3, RBP4, RGL1, RNF180, RRM2, RTN4RL1, RUVBL2, S100B, SACK1D, SCARA3, SELENOI, SEMA3A, SEPTIN4, SGO1, SGO2, SHCBP1, SKA1, SKA3, SLC14A1, SLC29A1, SLC44A3, SLIT3, SLITRK6, SLPI, SMC2, SOBP, SPAG5, SPC24, SPC25, SPPL2A, STEAP4, STIL, STIP1, STMN1, SVEP1, SYNPO, TCTN1, THBS1, TICRR, TMEM150C, TMT1A, TNRC6C, TOP2A, TPX2, TRIP13, TROAP, TSPAN3, TTK, UBE2C, UBE2T, UTRN, VIT, WDR3, WWTR1, ZBTB20, ZFP2, ZFP36L2, ZNF362, ZNF737, ZNF846

Column: 41467_2019_12525_MOESM4_ESM.xlsx-meth-symbol
Caption: were defined as Quiescent and did not bear the combination of both IDHmut and 14q3**2**  Supplementary Data 2
Genes (462): ABCA8, ABCA9, ABLIM1, ACKR1, ADAM22, ADAMDEC1, ADAMTS18, ADAMTS6, ADAMTSL1, ADAMTSL5, ADGRD1, ADIRF, AEBP1, AIM2, AKR1E2, ALCAM, ALDH18A1, ALPK3, AMMECR1, AMOTL1, ANGPTL1, ANKRD22, ANLN, ANXA3, APBB1IP, APOL6, ARHGAP22, ARHGAP5, ARHGEF1, ARHGEF37, ARPC1A, ATF7IP, ATP8A1, AURKB, BCL11B, BEAN1, BHMT2, BMAL2, BOLA2, BUB3, C1QL1, C1orf52, CA11, CABYR, CASP4, CAVIN2, CAVIN3, CCBE1, CCDC112, CCDC15, CCDC150, CCN5, CCT5, CD274, CD82, CDC20, CDC42BPA, CDC50B, CDCA8, CDH19, CDKN3, CELF2, CENPA, CENPE, CEP55, CERS6, CES1, CFD, CGAS, CHCHD3, CHI3L2, CHL1, CILP, CIP2A, CLIC2, CLSPN, CNTNAP3, COG6, COL11A1, COL11A2, COL14A1, COL9A1, COL9A2, COL9A3, COXFA4L2, CPXM1, CPXM2, CRACR2A, CRIP1, CRYAB, CSTF2, CTPS1, CUL7, CXCL10, CXCL11, CXCL12, CYB5A, CYP1B1, CYTL1, DCBLD2, DDIAS, DDX20, DDX60L, DHRS3, DKK3, DOC2B, DOCK10, DOCK11, DOCK8, DPYSL4, DRD4, E2F7, EBNA1BP2, ECRG4, ECT2, EFHD1, ELMO1, ENTPD4, EPS8L2, EPSTI1, EVA1C, EXO1, EXOC6, EZR, FABP3, FAM111B, FAM135A, FANCD2, FBLN2, FBXO2, FBXO27, FBXO5, FCER1A, FEN1, FGD5, FGF14, FGF5, FIGN, FITM2, FKBP10, FKBP9, FLOT1, FNDC3B, FOXM1, FRMPD4, FRZB, FXYD1, GAA, GALC, GALNT10, GANAB, GAREM1, GBP2, GBP5, GLB1L3, GLG1, GLS, GNG11, GPC6, GPR39, GPR82, GREM1, GSTM5, GYPC, GYPE, H1-5, H2AZ1, H2BC18, H4C13, H4C4, HAUS6, HELLS, HIC1, HLA-DRB1, HLA-DRB5, HMMR, HSD17B11, HSF4, HSPB6, HTATIP2, HTR7, HYCC1, ICOS, IDO1, IER3, IFI16, IGF2BP3, IGFBP4, IGFBP5, IGSF10, IKBIP, IL17RB, IL2RG, IL33, IL7, INCENP, IRAK3, ISLR, ISYNA1, ITGB4, JCAD, KAT2B, KDM5B, KIF18A, KIF20B, KIF2C, KIF4A, KLF8, KLRB1, LGI4, LNPK, LOXL2, LOXL3, LOXL4, LPIN3, LPO, LRRC32, LRRK2, LSM4, LY75-CD302, LYAR, MACIR, MAGEA6, MAGEB2, MAN1B1, MANEAL, MAP1A, MBIP, MCEE, MCM10, MCM5, MCOLN2, MCOLN3, MEGF9, MELK, MFAP3L, MGST1, MICALL2, MKI67, MMP3, MND1, MPP4, MRPS17, MT1A, MTFR2, MTHFD1, MUC15, MYD88, MYH11, NAAA, NADK2, NALF1, NANOS1, NCAPH, NEK2, NFAT5, NFATC4, NFIA, NIPAL2, NLRP1, NOC3L, NOSTRIN, NRK, NRN1, NUDC, NUF2, NXPH4, NYNRIN, OLFML1, OR4F15, ORC1, OSTC, OXER1, P3H1, P3H4, P4HA1, PANX1, PAPPA, PATJ, PCBD1, PCDHB12, PCDHB16, PCDHB2, PCDHB5, PCDHB9, PCDHGA6, PDCD11, PDCD1LG2, PDLIM4, PEAR1, PGM1, PGM2, PHF6, PKN3, PLA2G4A, PLAAT4, PLAT, PLBD1, PLK4, PLOD1, PLOD2, PLXNC1, PODN, POFUT2, POLD2, POLM, POLQ, POLR3G, PON3, PPP1CB, PRELID3B, PRG2, PRIM2, PRKCZ, PSMA5, PSMB9, PSMD2, PTGER2, PTGS2, PTTG1IP, PXYLP1, PYCARD, PYCR1, QSOX2, RAB28, RANGAP1, RBP4, RFX8, RGS22, RPS6KA6, RRM2, RRS1, RSAD2, RTKN, RTKN2, RUMY3, S100A16, SACS, SCFD1, SCML2, SCUBE3, SDC2, SEC24D, SELENBP1, SELP, SERPINA1, SERPINA3, SERPING1, SEZ6L2, SGO2, SH3BP2, SHB, SHISA9, SHMT2, SIX4, SLC13A3, SLC16A7, SLC17A9, SLC22A17, SLC22A3, SLC25A36, SLC35B2, SLC38A3, SLC39A14, SLC39A9, SLC46A3, SLC6A16, SLC6A6, SLFN13, SMO, SNCA, SNCAIP, SNRPB, SNRPC, SORCS3, SPAG17, SPAG4, SPATA6, SPDYA, SPICE1, SPINT1, SPON2, SRPX2, STAT1, STAT6, STIP1, SYDE2, SYNPO2, SYT11, SZRD1, TANC2, TAP1, TAP2, TARP, TBX3, TC2N, TCP1, TEAD2, TET1, TEX30, TF, TGFB2, THBS3, THRB, TMEM131, TMEM140, TMEM144, TMEM158, TMEM263, TMEM39A, TMEM41B, TMEM45A, TMEM59L, TMEM63C, TMF1, TMSB4X, TNFRSF10D, TNIK, TNS1, TRAF5, TRIP13, TRIT1, TRMT112, TRPC1, TRPS1, TSHZ2, TSPAN5, TSPYL5, TTC8, TTK, TUBB2A, TUSC3, UBA5, UBE2C, UBE2L6, UGGT2, UHRF1, ULBP1, UXS1, VAMP5, VAT1, VEGFC, VEPH1, VWF, WSB1, XAF1, XG, XKR6, ZBTB10, ZC3H7A, ZDBF2, ZDHHC14, ZFHX4, ZNF154, ZNF208, ZNF423, ZNF518B, ZNF608, ZNF667, ZNF783, ZNF91, ZRANB2

Column: 41467_2019_12525_MOESM3_ESM.xlsx-MOMsamples-MOM_subtype
Caption: In this study, a series of **1**  Supplementary Data 1
Genes (5): C2, C3, C4A, C5, C6
